Paper: PMC12698715
Gene lists read by software from the paper's tables and supplementary files (Rummagene). Names were converted to human gene symbols, whatever the organism studied; row order is not kept.

Column: 41598_2025_Article_26672.nxml-Table_4-Serial_number; 41598_2025_Article_26672.nxml-Table_5-Serial_number; 41598_2025_Article_26672.nxml-Table_6-Serial_number; 41598_2025_Article_26672.nxml-Table_7-Considerations; 41598_2025_Article_26672.nxml-Table_8-Serial_number
Genes (11): ATP5PF, F10, F11, F12, F2, F3, F5, F7, F8, F9, MAMLD1
